Paper: PMC11176890
Source: Rummagene, which extracts columns of genes from supplementary tables. Genes are given as human symbols even where the study used another organism, and not in the table's order.

Column: Supplementary_Data2.pdf-1-Gene_marker; Supplementary_Data2.pdf-2-Gene_marker; Supplementary_Data2.pdf-3-Gene_marker; Supplementary_Data2.pdf-4-Gene_marker
Genes (18): CD19, CD3E, IL10, CD3D, CD8A, CD8B, LAG3, CD163, PDCD1, GZMB, CTLA4, MS4A4A, IRF5, CD79A, VSIG4, CD68, CCL2, CD86
